Paper: PMC7349327
Source: Rummagene, which extracts columns of genes from supplementary tables. Genes are given as human symbols even where the study used another organism, and not in the table's order.

Column: cells-09-01534.nxml--Gene
Caption: mRNA levels of genes which are known to be targeted by the selected miRNAs (**Table 4**)  miRNA target genes selected for validationSHIP1SOCS1TAB2TRAF6TLR4IFN-γTNF-αIL-12IDO2MIG6PBX3
Genes (8): PBX3, IRAK1, SOCS1, IDO2, TAB2, TRAF6, INPP5D, TLR4

Column: cells-09-01534.nxml--Target
Caption: mRNA levels of genes which are known to be targeted by the selected miRNAs (**Table 4**)  miRNA target genes selected for validationSHIP1SOCS1TAB2TRAF6TLR4IFN-γTNF-αIL-12IDO2MIG6PBX3
Genes (7): IDO2, TRAF6, SOCS1, INPP5D, PBX3, TLR4, TAB2
